Source: Rummagene, which extracts columns of genes from supplementary tables. Genes are given as human symbols even where the study used another organism, and not in the table's order.

Genes (11): ARID1A BCOR KDM6A MAP2K1 CREBBP CDKN1B BRAF KLF2 NOTCH1 ARID1B XPO1
Column: oncotarget-09-28866-s004.docx-0-Gene
Caption: Functional relevance was analyzed in silico using three validated algorithms (SIFT®, CADD® and polyphen2®) (**Supplementary Table 5**)

Paper: PMC6034755
